Paper: PMC11799050
Source: Rummagene, which extracts columns of genes from supplementary tables. Genes are given as human symbols even where the study used another organism, and not in the table's order.

Column: 109_2024_Article_2510.nxml-Table_2-Gene_Symbol; 109_2024_2510_MOESM1_ESM.docx-1-Gene_Symbol
Genes (46): SLC25A20 ANO5 TTR CPT2 AGL PIGT BRIP1 WFS1 IDUA SLC2A10 DSG2 ELAC2 NAGLU OPA1 BCS1L FBXL4 VPS13A FIG4 TTN HADHA PEX1 SCN5A MYBPC3 MYLK2 TRIP4 FAH CAV3 TCAP CDH23 GYG1 GBE1 POLG ACADS BRCA1 COL7A1 AGK LAMB3 PPA2 LMNA ITGA7 LDB3 FANCA GNPTAB PEX10 SURF1 TFR2

Column: 109_2024_2510_MOESM3_ESM.xlsx-Sheet1-Gene_refGene
Genes (212): TGFBI IVD TRIOBP GAA PLD1 GFM1 PIEZO1 POLG IFT80 PPA2 APOC2 CAV3 XPC HSF2BP GBE1 GNPTAB LRP6 ADAR SCN4A LMBRD1 CFI MCCC2 KCNJ1 DSG2 TBCK C2CD3 AAAS PYGM LCAT AHSG CCT5 MUTYH MYLK2 BBS7 SURF1 PAH HADHA MAD1L1 SLC26A2 UROS VPS13A SACS OPA1 SLC25A32 CYP11A1 FUT2 TCAP GJB2 CSTB PER3 ABCA4 SERPIND1 SLC2A10 BRCA1 PKLR NIN F2 SLC24A1 WFS1 SLC25A13 FAT1 EYS MPDZ GALT GALNT3 LEFTY2 BCKDHB C19orf12 BBS1 APRT AGL SPAST FANCA MOGS KCNJ10 TTN KCNQ3 KCNJ2 AFG2A ACADSB ACADS ELAC2 SCN5A CP IDUA C9 CHRNA1 RHO C7 LRRK2 ANG ZMYND10 MYBPC3 BCKDHA ACSS2 VDR GCNT2 ROGDI COL1A1 PDX1 KIAA0586 MYO3A HEXA DYNC2H1 MPI TNFRSF13B CDH23 TG ELP1 LAMB3 FAH ALDOB PEX1 MCEE LHFPL5 CACNA2D4 BCS1L EPHA2 BTD NPHS2 TRPM4 ANK2 ITGA2B GDF3 CRB2 FBXL4 PKHD1 FRAS1 TRIP4 ABCG8 DPYD COL1A2 GLDC PEX10 HPS6 C6 RNASEH2B KCNJ16 GYG1 ECE1 CPT2 USH2A BEST1 FUT1 FIG4 SCNN1B PADI3 ZFPM2 CACNA1D CYP27B1 AIRE ANO5 ACADM MEFV SPTA1 HARS2 CAPN3 F7 LMNA COL7A1 ABCB11 GJB3 CHEK2 MPO ATP7B CYP27A1 SPG7 AMPD1 CFTR ABCC2 PROKR2 TFR2 PIGQ VHL COL6A3 LDB3 TTR PC GNRHR CYP24A1 IFT172 F5 TTLL5 SCN9A PIGG CPLANE1 OGG1 SLC25A20 KCNH2 NTHL1 MMACHC GCDH TERT NR2E3 FREM1 TYR HBD PYCR1 PIGT MYO7A CDAN1 SPATA16 C8B ITGA7 KLKB1 OTOF AGK BRIP1 TRPV6 PRKN NAGLU DNAH5
